Paper: PMC6036754 (part 3 of 6)
Gene lists read by software from the paper's tables and supplementary files (Rummagene). Names were converted to human gene symbols, whatever the organism studied; row order is not kept.

Column: ijbsv14p0833s1.xlsx-invasive-invmodule5
Caption: Table S1  Click here for additional data file
Genes (396): ABCC11, ABCG4, ABHD1, ABI1, ACAN, ACR, ACSBG1, ACSBG2, ADAD1, ADAM18, ADAM21, ADAMTS10, ADD2, AFM, AHNAK, AHSP, AICDA, AIF1, AK8, AKAP9, ALX1, ANGPTL7, ANKH, ANKRD18A, APOBEC4, ARHGAP20, ARL13B, ASB14, ASCL3, ASZ1, ATOH8, ATP2B2, ATRNL1, ATXN3, BAGE4, BEGAIN, BEND2, BLTP3B, BMERB1, BOD1L2, BTG4, C1orf52, C2orf72, C5orf47, CA14, CABP5, CACNG6, CALCOCO2, CAMK1G, CBLL2, CBY3, CCDC144A, CCDC172, CCDC33, CCDC34, CCDC62, CCDC71, CCM2L, CCNG2, CD40LG, CDC20B, CDH12, CDH22, CDH24, CDYL2, CELF3, CEP41, CERS3, CFAP47, CFAP70, CHERP, CLDN19, CLDN4, CLDN8, CLEC3A, CLEC4E, CLVS2, CNBD1, CNR2, COL25A1, CRISP1, CRNN, CRP, CSN2, CXorf58, DAB1, DDI1, DEFB114, DLGAP2, DMRTC2, DNAAF8, DNAH7, DNAI2, DNASE1L3, DPY19L2, DPYD, DRD2, DUOX1, DYRK3, EDARADD, EFCAB7, ELMO2, EMID1, ENKUR, ENPP3, EPB42, ERBB4, ESR2, ESRRB, EXOSC10, F13B, FABP6, FAM9B, FANCD2OS, FCER1G, FGF5, FITM1, FKBP6, FLT1, FOXN4, FRRS1, GABRG1, GALNT14, GALR3, GARIN2, GDF11, GK2, GLB1L3, GNAT2, GOLGA6L1, GOLGA6L6, GRIK5, GRIN2A, GRM6, GSK3A, HAT1, HBB, HDAC11, HERC6, HFM1, HHLA1, HMCN2, HRH4, HS3ST4, HSD17B4, HTN3, HYDIN, IFNA1, IFNA10, IFNA13, IFNA14, IFNA16, IFNA17, IFNA2, IFNA4, IFNA7, IFNA8, IFNW1, IGSF3, IL17C, IL21, IL22, IL5RA, INSL3, ITGAD, JAK3, KAT6A, KCNC1, KCNJ12, KCNK16, KCNS1, KCNU1, KHDRBS2, KIF26A, KIF5A, KIR2DS1, KIR2DS2, KLF14, KLK5, KRT34, KRT71, KRT77, KRTAP10-11, KRTAP19-1, KRTAP21-1, KRTAP3-1, KRTAP4-4, KRTAP4-9, KRTAP5-9, L3MBTL4, LECT2, LEKR1, LGALS14, LHFPL3, LIPI, LMNTD1, LRRC43, LRRC58, LRRTM4, MAP10, MAP3K11, MAPK12, MBTPS2, MCF2L, MED12L, MEFV, MEGF10, MEIOC, MIB1, MIER2, MMP26, MMP8, MORC1, MPLKIP, MRGPRX2, NAA11, NAGA, NANOS3, NCAM2, NCR2, NEK11, NEUROD6, NIPAL4, NIT2, NKAIN3, NOBOX, NR1I3, NTNG1, NXPH3, OCA2, OLFM3, OPHN1, OPRM1, OR2B3, OR2H1, OR4D2, OR4F16, OR4F21, OR4F29, OR4F3, OR51B4, OR52A1, OR5I1, PACS2, PADI1, PAX5, PCDH20, PCSK4, PDE6B, PDXDC1, PFN4, PGM5, PHEX, PHOSPHO2, PIGQ, PLCD1, PLXNB1, POLR2D, POM121L12, POU2AF1, POU4F2, PROK1, PROZ, PRR14L, PRSS53, PRY, PSG2, PSG5, PSG9, PTPN2, PYGL, RADX, RBBP5, RBM12, RBMS3, RBMY1A1, RBMY1B, RBMY1D, RBMY1E, RBMY1F, RBMY1J, RFESD, RFPL2, RNF133, RNF32, RPS6KA6, RRH, S1PR3, SCD5, SCGB3A2, SCTR, SEMA6A, SEPTIN12, SERPINB10, SERPINB12, SERPINB13, SERPINB8, SESN3, SGK3, SH3YL1, SHPRH, SLC10A1, SLC12A3, SLC13A3, SLC14A2, SLC17A7, SLC22A2, SLC22A9, SLC24A1, SLC26A7, SLC26A8, SLC35D4, SLC36A1, SLC39A12, SLC39A9, SLC4A1, SLC5A7, SLC9B1, SLCO1A2, SLITRK2, SMCP, SMPDL3A, SMR3B, SNAI3, SNX15, SOCS7, SPAM1, SPATA7, SPIC, SPOCK3, SPRED1, SPRR2G, SPRR4, SPTA1, SPTLC3, SREK1, STAC2, STARD6, SYCP1, SYPL2, SYT2, TAAR2, TAAR5, TAS2R13, TBC1D7, TBL1X, TCTN2, TDRD12, TERB1, TEX36, TLL1, TLR2, TMC1, TMEM144, TMEM212, TMEM221, TMEM229B, TMEM26, TMEM72, TMEM74, TMPRSS6, TP53RK, TPD52L3, TPSG1, TRIM48, TRIM49, TRIM55, TRMO, TSACC, TSHB, TSPAN16, U2SURP, UCHL5, UQCC5, UTP25, VGLL2, WARS2, WDR64, WDR93, WFDC12, WIPI2, WSCD2, XCL1, XKRX, ZC3H13, ZNF479, ZNF507, ZNF527, ZNF528, ZNF619, ZNF747, ZNF80, ZNF835, ZPBP, ZRANB3, ZSCAN23

Column: ijbsv14p0833s1.xlsx-invasive-invmodule6
Caption: Table S1  Click here for additional data file
Genes (314): AAR2, ABHD12, ACAP3, ACTR5, ADCY1, ADGRL1, ADRM1, AKR1B1, ANAPC2, ANKRD52, AP5Z1, ARFGAP1, ARHGAP35, ARHGEF11, ARHGEF9, ARMCX6, ASMTL, ASXL1, ATF5, ATG9A, ATOSA, ATP5F1E, ATP9A, AUTS2, AVIL, B3GAT3, BACE1, BAG6, BAZ1B, BCAP31, BGLAP, BNIP1, BRAT1, BRD9, C12orf43, C19orf25, C8orf58, CABIN1, CACTIN, CALCRL, CAPN3, CCDC97, CCNQ, CDC34, CDKN2C, CDV3, CEP89, CERS5, CHMP6, CHPF2, CLCN6, CNNM3, COBLL1, COPS2, CPNE1, CPSF4, CREBBP, CROCC, CRTC2, CSRNP2, CTNNBL1, CXXC1, DBNL, DDX41, DDX56, DGCR6, DGCR6L, DNAJB2, DNAJC5, EDC4, EDNRA, EEF1D, EGLN1, EIF3B, EMC10, EMD, EML3, ENDOD1, ENOX2, EPC1, ERAL1, F8A1, F8A2, F8A3, FAM20C, FAM219A, FAM241B, FAM3A, FAM50A, FHIP2B, FHOD1, FKBP15, FNDC3B, FOXP4, GBF1, GBP3, GLB1L, GLUL, GPR132, GPR153, GTPBP6, H1-10, HDAC6, HEBP1, HGS, HSF1, ICE1, ID2, IDH3B, IFT88, IKBKG, INTS15, IQSEC1, JMJD4, KCTD2, KDM1A, LAS1L, LEMD3, LENG8, LMF2, LPP, LRGUK, LRRC20, LRSAM1, LTBP4, MAMDC4, MAN2C1, MAP1S, MBD6, MBOAT7, MCRS1, MDC1, MEA1, MED22, MEPCE, MGLL, MKRN1, MPRIP, MRGBP, MRM2, MRPL49, MRPL55, MTCH1, MYG1, MYO18A, NAA10, NAT14, NBEAL1, NBL1, NCAPH2, NCOA5, NINL, NKIRAS2, NONO, NPEPL1, NPLOC4, NR1D2, NRF1, NTPCR, NUAK1, NUP205, OGFOD2, OGFR, ORAI1, PCNX3, PDZD11, PEF1, PELP1, PHF7, PHF8, PI4KB, PIDD1, PILRB, PIN4, PLCG1, PLEKHM2, PLOD3, PNPLA6, POLA2, POMT1, POP7, PRDM4, PRKCSH, PRRC2A, PRRC2B, PRRX1, PTER, PTOV1, PTPN4, PTPN9, QSER1, RAB1B, RAB32, RABL6, RALY, RAPGEF4, RAVER1, RBFA, RBM10, RBMX2, RELA, REX1BD, RFNG, RNF113A, RNF187, RP9, RPA4, RPL14, RPL29, RPS15A, RPS2, RRN3, RRP1, RSAD1, RUNDC3B, SCAMP4, SCAMP5, SCAND1, SCYL1, SDHD, SDK1, SEC61G, SELENON, SHKBP1, SIL1, SIN3B, SIPA1, SKIC2, SLC12A9, SLC25A1, SLC25A14, SLC26A11, SLC38A12, SLC39A3, SLC66A2, SMG5, SMG6, SNRNP200, SPATA2, SPG7, SPHK2, SPSB2, SSBP4, ST6GALNAC6, STAT6, STK11IP, STRN4, SUSD6, SWI5, TBC1D13, TBC1D9B, TBCEL, TCOF1, TDRKH, TECPR2, TENT4A, TES, THOC1, TINF2, TLE1, TMEM106C, TMEM120A, TMEM139, TMEM222, TMEM39B, TNS3, TOMM34, TP53I11, TPI1, TPRA1, TRIM28, TRIM45, TRIR, TRPC3, TRPC4AP, TRPT1, TSSC4, TUBGCP6, TYW1, UBE2Z, UBL4A, UBOX5, UBQLN2, UBTF, UBXN6, UCK1, UCKL1, ULK1, URGCP, USE1, USP8, VAT1, VAV2, VBP1, VPS16, VPS37A, VPS9D1, WBP2, WDR54, WDR70, WWOX, YKT6, YTHDF1, ZBBX, ZBTB33, ZC3H12B, ZDHHC8, ZGPAT, ZMYM3, ZNF335, ZNF530, ZNF711, ZNF777, ZSWIM3

Column: ijbsv14p0833s1.xlsx-invasive-invmodule7
Caption: Table S1  Click here for additional data file
Genes (283): ABCF1, ACOT7, ADCK5, AFF3, AKR1C4, ALDH16A1, ANLN, ANP32E, AP1AR, ARHGEF10, ARPC5L, ASF1B, ASPM, AURKA, AURKB, BARD1, BICD1, BIRC5, BLM, BORA, BRCA1, BRCA2, BRMS1, BUB1, BUB1B, CCDC154, CCDC24, CCNA2, CCNB1, CCNE2, CCNF, CCT3, CDC20, CDC25C, CDC45, CDC7, CDCA2, CDCA3, CDCA4, CDCA5, CDCA8, CDK1, CDK2, CDKN3, CENPA, CENPE, CENPF, CENPK, CENPM, CENPU, CENPW, CEP152, CEP55, CHAF1A, CISD1, CKAP2, CKAP2L, COQ8B, COX6B1, CPSF6, CYP2D6, DAZAP1, DDX39A, DEK, DENND1A, DEPDC1, DEPDC1B, DHFR, DLGAP5, DNA2, DNAAF1, DNAJC9, DTL, DYNC2I2, ELOF1, ENDOG, ENTR1, EPHA3, ERCC6L, ESPL1, ESPNL, EWSR1, EXO1, EXOSC2, EZH2, FAM107A, FANCA, FANCG, FANCI, FBXL6, FBXO5, FDPS, FEN1, FIBIN, FIRRM, FKBP3, FNTB, FOXM1, GAGE1, GAGE12J, GAGE2B, GAGE2D, GAGE2E, GAGE8, GCHFR, GINS1, GLMN, GMNN, GRPEL2, GTF2IRD2B, GTF3A, GTSE1, H2AX, HDAC1, HDHD3, HENMT1, HJURP, HLCS, HMGB2, HMGB3, HMGN1, HMMR, HNRNPA2B1, HOXA10, HOXA9, HS1BP3, HSPA1L, IL22RA1, ILF2, INTS7, IRF3, ITM2A, KCNMB3, KIF11, KIF14, KIF15, KIF18A, KIF18B, KIF20A, KIF22, KIF23, KIF2C, KIF4A, KIFC1, KPNA2, LDHC, LMNB1, LNX2, LRR1, LRRC8D, LY6G5C, MAP7, MCM10, MCM2, MCM3, MCM7, MED4, MELK, MKI67, MND1, MRPL37, MRPS2, MRPS31, MSH5, MTFR2, MTNR1B, MTRF1, MTX1, MYBL2, N4BP2L2, NARF, NASP, NCAPD2, NCAPD3, NCAPG, NCAPG2, NCAPH, NDC1, NDUFS2, NEIL3, NEK2, NLGN4X, NUF2, NUP133, NUSAP1, ODF2L, OIP5, ORC6, PAFAH1B3, PARP1, PAXX, PBK, PCNA, PEDS1, PID1, PIK3R1, PIMREG, PITPNM1, PITPNM3, PLK1, PLK4, POLE2, POLQ, POLR1D, POLR3G, PPM1G, PPP1R26, PRC1, PRICKLE1, PROSER1, PSMB7, PSRC1, PTPN3, PTPRD, PTTG1, RACGAP1, RAD51AP1, RAD54B, RAD54L, RASSF2, RCC2, RCCD1, RECQL4, REEP4, RFC3, RLBP1, RNPEP, RTKN, RUMY1, RUMY2, RUMY3, RUMY4, SAC3D1, SAPCD1, SAPCD2, SATB2, SETDB1, SGO2, SGPL1, SHCBP1, SIGIRR, SIGLECL1, SIM2, SKA1, SKA3, SLC25A15, SLC9A9, SMC2, SOWAHA, SPAG5, SPATA31G1, SPC25, SRPX, STIL, TACC3, TAF5, TARDBP, TDP1, TGIF1, THOC3, TICAM1, TICRR, TIMELESS, TLE3, TOMM40L, TOP2A, TPX2, TRIP13, TROAP, TRUB2, TTK, TUBB4B, UBE2C, UBE2S, UBE2T, UCHL3, VPS36, WDHD1, WDR5, WDR55, WRAP73, ZNF33B, ZWINT

Column: ijbsv14p0833s1.xlsx-invasive-invmodule8
Caption: Table S1  Click here for additional data file
Genes (176): ABCC2, ACTA1, AHSG, ALOX12, ANKRD11, ANO3, AP2B1, APOA1, APOA2, APOB, APOC3, APOH, ARHGEF7, BAIAP2L2, BLTP2, BMP4, BPIFA1, BSDC1, C19orf12, CASP8AP2, CBLL1, CCNE1, CEP19, CHIT1, CHODL, CHST13, CHST15, COX7B2, CSAG2, CSAG3, CTAG1A, CTAG1B, CTAG2, DACT2, DAPL1, DCAF10, DIRAS1, DLL3, DNMT3B, DRAXIN, ELOVL3, ENTREP2, F7, FAM53A, FGA, FGB, FOXD3, FZD3, GABRB2, GARIN5A, GGA1, GLO1, GNAL, GPR161, GRAMD2A, GRIPAP1, GTF2H4, HARBI1, HGSNAT, HINT3, HOXD13, HP, HPR, IFNG, IL21R, INHA, ISX, ITGB3BP, ITIH2, JADE3, JAKMIP1, KIFC3, KLHDC7B, KNG1, L1CAM, LCT, LEAP2, LIN28B, LIX1, MACF1, MAGEA1, MAGEA10, MAGEA11, MAGEA12, MAGEA2, MAGEA2B, MAGEA3, MAGEA4, MAGEA6, MAGEA9, MAGEA9B, MARCO, MGA, MGARP, MGAT4A, MMD, MORN3, MTTP, MYO18B, MYSM1, NAPB, NCBP2, NCKAP1L, NEURL3, NKX2-5, NOD2, NOL12, NRG3, NRIP3, NXF2, NXF2B, OBSL1, OPA1, PAFAH1B2, PAH, PASD1, PHF5A, PIGP, PIP5K1A, PIPOX, PLAAT5, PLEKHF1, PNPLA3, POLK, POLR2F, POP4, POTEM, PRR18, QPRT, QTRT2, RAD23B, RBFOX3, RNF182, RPL7L1, RYR1, S100A7, SAGE1, SENP5, SENP6, SLC13A5, SLC16A4, SLC39A1, SLC51A, SLC51B, SLFNL1, SOX7, SPATS2, STK16, STUM, SYDE2, SYNE4, TAF15, TAFA4, TCEA1, TF, TKTL1, TMEM198, TMEM237, TMEM44, TMSB4X, TNFSF15, TNIP3, TNKS2, TOMM5, TP53TG3, TP53TG3B, TRIM44, UBXN7, UNKL, UPK3A, VTN, XKR4, ZBED2, ZCWPW2, ZNF556, ZNF831

Column: ijbsv14p0833s1.xlsx-invasive-invmodule9
Caption: Table S1  Click here for additional data file
Genes (180): ADA2, AIM2, APOBEC3G, APOL3, APOOL, ARHGAP30, ARHGAP45, ARHGAP9, ARHGEF3, AVL9, BACH2, BANK1, BIN2, BLK, BTBD3, BTK, BTLA, CCDC142, CCL19, CCL20, CCL22, CCL5, CCR5, CCR7, CD180, CD19, CD1C, CD1D, CD2, CD22, CD247, CD27, CD28, CD37, CD3D, CD3E, CD3G, CD4, CD48, CD52, CD53, CD79A, CD84, CD8A, CIITA, CLEC10A, CLNK, CNR1, CORO1A, CR1, CR2, CRTAM, CSF2RB, CST7, CXCL9, CXCR3, CXCR5, CXCR6, CXorf65, DENND1C, DGKA, EMB, EOMES, ETV2, ETV5, EVI2A, EVI2B, FAM78A, FBLN1, FCAMR, FCMR, FCRL1, FCRLA, FDCSP, FGD2, FOLR2, GIMAP1, GIMAP4, GIMAP5, GMFG, GPC6, GPR171, GPR18, GPSM3, GZMA, GZMH, GZMK, HCLS1, HCST, HLA-DMB, HVCN1, ICAM3, ICOS, IFI16, IL10RA, IL2RB, IL6R, INPP5D, IRF8, ITGAL, ITGB7, ITK, JAML, KCNAB2, KLHDC9, KLRB1, KLRK1, LCK, LCP1, LPXN, LRRC8C, LSP1, LY9, MAP4K1, MOB3A, MRPL53, MS4A1, MYO1G, NCOR2, NKG7, NLRC3, P2RX5, P2RY10, P2RY8, PARVG, PFN1, PIK3CD, PIWIL4, PLEK, PODXL2, PPDPF, PPIL4, PPP1R16B, PREX1, PRF1, PSMB10, PTPN22, PTPRCAP, PVRIG, RAC2, RASAL3, RBP5, RCSD1, RHOH, RIPOR2, RNF166, RUNX3, SASH3, SELL, SEMA4D, SEPTIN1, SH2D1A, SH2D3C, SIRPG, SLAMF1, SLAMF6, ST6GAL1, STAP1, STAT4, TARP, TBC1D10C, TCL1A, THAP10, THEMIS, THNSL2, TIGIT, TIPE2, TMC8, TMEM131L, TMEM156, TRAF3IP3, TRAT1, TRD, UBASH3A, VAV1, VPREB3, XCL2, ZAP70, ZC3H12D, ZSWIM5

Column: ijbsv14p0833s1.xlsx-invasive-invmodule10
Caption: Table S1  Click here for additional data file
Genes (140): A4GNT, ACTR3C, ADGRG2, ADH1C, ADH7, AKR1B10, ALDH3A1, ANG, ARCN1, ARHGAP18, ATP1B3, BCAR3, BMP5, C11orf52, C20orf96, C6orf58, CA9, CAPN9, CD200, CGNL1, CRELD2, CWH43, CXCL17, CYP2C18, CYP2C19, CYP3A43, DCAF5, DHCR24, E2F3, EEIG1, EIF2AK3, ENPP6, ENTREP1, ERLEC1, FA2H, FAM120A, FBP2, FKBP2, FRK, FSD2, GALNT6, GAST, GC, GCKR, GDPD2, GKN1, GKN2, GNAI2, GP2, GPRIN2, GPT2, HDLBP, HID1, HOMER2, HYAL1, HYAL3, INSC, IRX5, ITPKA, KAZALD1, KCNE2, KCNJ15, KCNJ16, KLF2, LDHD, LYPD6B, MACROH2A1, MANSC1, MAP7D2, ME1, MUC5AC, MUC6, MUCL3, NR1D1, NTN4, NUDT12, PAPSS1, PAX6, PDIA2, PET117, PHYH, PIK3C2G, PLLP, PPCS, PRR4, PSAPL1, PTPRZ1, QSOX1, RFLNA, RHOBTB3, RNASE4, SCGB2A1, SCGB3A1, SCIN, SCNN1B, SDF2L1, SERP1, SERPINA5, SGK2, SGSM3, SH3BGRL2, SIDT2, SLC26A9, SLC35A1, SLC41A2, SLC44A2, SLC60A1, SLC7A8, SMPD3, SNX14, SNX24, SOSTDC1, SPINK13, SPINK5, SPINK7, SPTSSB, SST, STING1, STYK1, TESC, TFCP2L1, TFF2, TMED3, TMED6, TMEM161B, TMEM184A, TMEM266, TMEM38A, TMPRSS2, TRADD, TRPV1, TTC9, UBE4A, UPK1B, USP46, VILL, VSIG1, VSIG2, ZNF536, ZSCAN4

Column: ijbsv14p0833s1.xlsx-invasive-invmodule11
Caption: Table S1  Click here for additional data file
Genes (140): ACACB, ADAT3, AGRN, AIRE, ALPL, ALX4, AMELY, ARMC5, ARSF, ASB11, ASPG, BARX2, BBOX1, BIRC7, BMP15, CACNA1E, CADM4, CALML5, CARMIL3, CATSPER1, CBX2, CCDC116, CCDC40, CCDC78, CD209, CD74, CD79B, CDON, CDRT15, CDX4, CIMAP1A, CIPC, CMTM3, CREBZF, CRYGA, DCAKD, DIPK1B, DRC7, DRD4, DUX3, DUX5, DZANK1, EFCAB13, ELOA2, ETFDH, FAABTP, FAM186B, FERD3L, FHAD1, FOXB1, FZD9, GFI1B, GJD2, GNRH2, GPC1, GPR32, GPSM1, GRIK4, GSX1, GTSF1L, H1-1, HBQ1, HEMK1, HOXA6, HTR6, IFNAR1, IL36RN, ILDR1, IQCF6, ISLR2, ITGA9, KCNF1, KIR2DL5B, KISS1, KLHL17, KLK8, KRT31, KRT33A, KRT74, LCN12, LMTK3, LOXL3, LRP1, MAG, MARCHF10, MTA2, MYH14, MYH6, MYH7, NFYC, NKD1, NKPD1, NPBWR1, OPRL1, OR1J2, OR2M4, OSBP2, OTOP2, PFKFB1, PHKG1, PKLR, PLA2G2E, POU3F3, POU3F4, POU4F3, PPP1R37, PRB1, PRDM12, PRM2, PRSS50, SCARF1, SNCG, SPAG8, SPATA21, SPMIP8, SPPL2C, SRC, SSH2, SSX5, SYN1, SYT9, TAC4, TEX44, TLE6, TMEM114, TMEM268, TMEM31, TREML1, TRIM40, TRPV4, TSGA10IP, TSPAN17, TSSK1B, UCP3, VPS37C, WFIKKN1, ZNF18, ZNF366, ZNF407, ZNF780B

Column: ijbsv14p0833s1.xlsx-invasive-invmodule12
Caption: Table S1  Click here for additional data file
Genes (88): ART5, ASB16, ASMT, ATN1, BCL2L11, BEST1, BMPR1B, BPIFA3, BPIFB6, C10orf95, C20orf203, CCDC70, CIROZ, CPNE7, CRISPLD2, DBH, DCD, DGLUCY, DIXDC1, DYNLT2, EDA2R, ERICH1, FAM120C, FAM178B, FBXL18, G6PC1, GAB4, GAD2, GINS2, GPR78, GRAPL, GTPBP1, HBZ, HES1, HSCB, IL11RA, IRS4, ISM2, IVL, KLHL11, KRT7, KRT82, LLGL1, MGAT5B, MLLT6, MROH2B, MRPL23, MTCL3, NDUFAF8, NLGN2, NUDT17, OR1A2, OTUB2, OXER1, PANX2, PDE6G, PHF14, PIEZO2, POFUT2, POU5F2, PRDM5, PRSS36, RAB3IL1, RCVRN, REDIC1, SETD5, SIRT6, SLC25A22, SLC34A3, SLC4A8, SPATA24, SRCIN1, STOML1, STXBP2, TEX28, TFAP2D, TGM5, THUMPD3, TMEM95, TNFRSF13C, TSNARE1, TSSK2, VWA3A, WNK2, ZIC5, ZNF213, ZNF625, ZNF707

Column: ijbsv14p0833s1.xlsx-invasive-invmodule13
Caption: Table S1  Click here for additional data file
Genes (86): ACHE, AMDHD1, AMT, ANAPC7, ARHGAP27, ASB4, ASPRV1, AZIN1, BAG4, BMX, BPIFB4, CAPN14, CAPRIN2, CCDC186, CCL24, CD80, CEACAM1, CEACAM7, CEP83, CIMIP1, CLDN1, DDB1, DNAI7, DPM2, DST, DUSP10, EFNA3, EIF3E, EIF3H, ELF5, FAR2, FGFR1OP2, FOXI1, GMCL2, GNAT3, GPD2, H4C8, IKZF5, INTS13, IRAG2, JPH1, KLK13, KRAS, KRT80, LNPEP, MIER3, MTBP, MTDH, MTHFD2L, MUC3A, NFATC2, PCDHB2, PEX2, PGAP2, PLEKHA5, POLB, POU2F3, PPBP, PROX1, PRSS33, RDH10, RESF1, RIPK2, SDE2, SERPINB3, SLC28A3, SNX16, SPATA17, SPRY4, STK3, TATDN1, TM7SF3, TMEM65, TNFSF9, TTC28, VNN1, VPS13B, VPS26A, VSIG10, WFDC2, WNT11, YARS2, ZFAND1, ZNF106, ZNF250, ZNF572

Column: ijbsv14p0833s1.xlsx-invasive-invmodule15
Caption: Table S1  Click here for additional data file
Genes (79): ABCA6, ACKR1, ACOT8, ADH1B, ANXA1, ARHGAP15, ASAH2B, ATG101, BET1, BHLHE22, BICC1, C18orf32, C3, C7, CANX, CBR3, CBY1, CC2D2B, CCL14, CD36, CDAN1, CFD, CFHR1, CHRDL1, COL14A1, COL4A1, COLEC12, COPZ2, DDAH2, DIO2, DOCK10, EBF1, EEF2, EFHD1, EFS, EMCN, ERRFI1, ESR1, FCHSD1, FMO1, FXYD1, FYN, GGT5, IL17RD, IL7R, LAMA2, LAMA4, LPCAT2, MAMLD1, MEOX2, MON2, NR2F1, NRN1, OGN, OMD, PAPLN, PCOLCE, PLAC9, PLPPR4, PWWP2A, PXDN, RBM19, RERG, SFRP2, SH3BP5, SPON1, ST3GAL6, STPG1, SYNE3, THBS4, TM4SF18, TMEM119, TPPP3, TTC33, TYRP1, YBX3, YIPF6, ZNF521, ZNF597

Column: ijbsv14p0833s1.xlsx-invasive-invmodule16
Caption: Table S1  Click here for additional data file
Genes (76): ARL6IP5, ASB5, ATL2, CACFD1, CALD1, CCDC61, CCNT1, CDK8, CLDND1, CLTB, CRBN, CRYGS, DARS1, DHDDS, DPYSL3, DSTN, E2F1, EHBP1, EHBP1L1, EID1, ERC1, FAM20B, FBXO32, FERMT2, FHL1, FKBP7, GAK, GLYCTK, HSPB6, IRAG1, ITGA1, KIF13B, KPNA5, LRCH3, LRRC45, LTBP1, LURAP1L, MAN1B1, MAZ, MPP7, MSRB3, NEGR1, NIBAN1, OSGEPL1, PDE3A, PHETA1, PIAS1, PNKP, PRKD2, PRKG1, PTBP2, RAB23, RBBP8, RETREG2, RNF115, RPH3AL, SCN7A, SEMA3A, SEMA3C, SH3BGRL, SORBS3, STX2, SYNC, TBC1D5, TCAF2, TLNRD1, TMEM245, TRAK2, VCL, VEZF1, VPS37B, WSB1, YARS1, ZEB1, ZNF441, ZNF649

Column: ijbsv14p0833s1.xlsx-invasive-invmodule17
Caption: Table S1  Click here for additional data file
Genes (63): AGBL5, ALB, AQP4, C1RL, C2CD2, CALB1, CCDC17, CCKAR, CD177, CHIA, CHMP1B, CKM, CNTD1, DCHS2, DNAAF4, DNER, DUSP19, ERICH3, ETNPPL, FGF20, FGG, FSIP2, GIGYF2, GNPAT, GSTA4, GTSF1, HPSE2, HS3ST5, HTR2C, HYKK, KEL, LIFR, LIPJ, MAGEC1, MUC15, NPB, NT5DC1, OR7D2, PDILT, POPDC3, PTPRO, RASSF9, RCL1, SCUBE2, SEC14L4, SEC14L5, SH3GL2, SLC16A10, SLC2A12, SLC2A6, SLC38A4, SLC44A5, SLC52A3, SOX8, SPIB, SUSD4, TANC2, TCN2, TERT, TMEM108, VRK2, XAGE1A, XAGE1B

Column: ijbsv14p0833s1.xlsx-invasive-invmodule18
Caption: Table S1  Click here for additional data file
Genes (75): ALAS1, ATF7IP2, ATG5, BCKDHB, BICDL2, CASP10, CCNYL1, CDKL3, CDS1, CES4A, CHAC2, CISD2, CLIC3, COMMD2, COMMD8, CTBS, CTIF, DDOST, DESI1, DUSP11, EHHADH, EIF3J, ENTPD7, EPN3, ERI2, ERO1A, GLB1, HK2, HOOK1, HOXB4, IDH1, IL18, KCMF1, KLKB1, LRG1, MAPK8IP2, MLKL, NCEH1, NCOA4, OASL, ODAM, OSBPL9, PBLD, PDIA6, PDSS2, PEX13, PGM3, PLAC8, RAB6C, RAP2B, SCP2, SEC24D, SEL1L3, SERPINA3, SLC25A20, SLC35A3, SLC50A1, SLC71A2, SLPI, SNAP23, SORD, SP100, SPRING1, STEAP3, STYX, TASOR, TC2N, TMED10, TMEM184C, TMEM87B, TNFRSF21, TNFSF12-TNFSF13, TNFSF13, TRIM16, ZNF462

Column: ijbsv14p0833s1.xlsx-invasive-invmodule19
Caption: Table S1  Click here for additional data file
Genes (67): ABCB8, AKAP1, ALDH7A1, AOPEP, APOO, ARMC10, ATOX1, B3GALNT1, C18orf21, CCDC68, CEMIP2, CETN3, CMAS, COL15A1, COL4A2, COXFA4, CPLANE2, CPNE8, CXXC5, DBNDD2, DHX29, DMXL1, DNAJC1, DUSP6, ERMARD, FAM174A, FBXO16, GIN1, HIBADH, IL4R, LRPAP1, LYSMD3, MAGED1, MAGOHB, MED7, METTL25, MYCBP, OGFOD3, ORC5, PIR, PLCB4, PPIL1, RAB34, RAB40C, RHNO1, RPS16, RPS27L, SARAF, SCG5, SDSL, SERPING1, SLC16A14, SLC2A4RG, SPATA18, SPMIP4, SYS1, TGM2, TMEM168, TMEM263, TRIAP1, TSLIG3A, TSPAN6, UBLCP1, WDR44, ZCCHC9, ZNF140, ZNF467

Column: ijbsv14p0833s1.xlsx-invasive-invmodule20
Caption: Table S1  Click here for additional data file
Genes (257): ABL1, ACTG2, ACTN1, ADCY9, AGTR1, ALDH1B1, ALG6, AMOTL1, ANGPTL1, ANGPTL2, AP1S2, AREG, ARHGAP10, ARHGAP23, ARHGEF18, ARHGEF26, ARPC2, ASB2, ASPN, ATP1A2, AXL, AZI2, BAG2, BNC2, BZW2, C1GALT1C1, C1orf198, C3orf62, C3orf70, C8G, CAMK2G, CAND2, CAP2, CARTPT, CASQ1, CAV1, CAVIN1, CAVIN2, CBX6, CCDC136, CCDC9B, CCNO, CDC42EP3, CFL2, CHRNA3, CLIP3, CNN1, CORO6, CRYAB, CSRP1, CTNNAL1, CTSS, CYS1, DAAM1, DDR2, DENND5A, DES, DGKG, DHX38, DLG5, DMD, DNAAF2, DNAJB5, DUSP3, DYNC1LI2, EML1, EPM2A, FAM111B, FAXC, FBXL22, FBXO30, FEM1B, FEZ2, FGF10, FHL3, FILIP1, FLNA, FLNC, FLRT1, FMN2, FNBP1, FUBP1, GJC1, GLYR1, GNAO1, GPBP1, GSTT2, GYG1, HEATR6, HLF, HSPB7, HSPB8, HSPG2, IGSF11, IL17D, ILK, ITGA5, ITGA7, ITGB1BP2, ITIH5, JAM3, KCNMB1, KCTD10, KIF21A, KIF7, KLF6, KLHL42, KLHL5, LARP6, LDB3, LIME1, LIMS2, LIX1L, LMO1, LMOD1, LRRC10B, MAB21L2, MACIR, MAPK6, MCAM, MDH1, MIXL1, MMAA, MOB2, MORN5, MRGPRF, MTCL1, MXI1, MXRA7, MYBL1, MYH11, MYL6, MYL7, MYL9, MYLK, MYOCD, MYOT, NACC2, NDUFA6, NEFM, NEXN, NKAIN2, NNAT, NOVA1, NPTX1, NRBF2, NRXN3, NT5DC3, NXN, PACRGL, PARM1, PARVA, PBX3, PCDHB15, PCDHGA4, PDE8B, PDLIM3, PDLIM7, PDZRN4, PIGA, PIP5K1B, PKD2, PLEKHO1, PLIN4, PLPPR2, PLXNB3, PNCK, POPDC2, PPIP5K2, PPP1R14A, PPP1R1A, PPP1R3C, PPP2R3A, PPP3CB, PRELP, PRICKLE2, PRIMA1, PRR13, PRUNE2, PYGM, RAB9B, RABGAP1, RBM22, RBM24, RBM38, RBPMS2, RDH5, REEP1, REXO2, RGMA, RNF150, ROR2, RRAS, RUSC2, RYR2, RYR3, SACK1D, SAMD4A, SAXO6, SCAI, SELENOW, SEPTIN6, SGCD, SH3BGR, SHISAL1, SIX2, SKIDA1, SLC18B1, SLC25A23, SLC35F1, SLMAP, SMOC2, SMPX, SMYD1, SNTA1, SPARCL1, SPOP, SPPL2A, STARD13, STAT5B, STMN2, STOM, STON1, STT3B, SUPT20H, SYNE1, SYNM, SYNPO2, TAC1, TAC3, TACR2, TAGLN, TANC1, TBL1Y, TEAD3, TENT4B, TENT5B, TGFB1I1, TLN1, TMA7, TMED9, TMEM52, TNC, TPM2, TSPAN18, TULP3, UBAP2, UGGT1, VIP, WFS1, WRAP53, WWTR1, YPEL1, ZBTB47, ZCCHC24, ZNF362, ZNF385B

Column: ijbsv14p0833s1.xlsx-invasive-invmodule21
Caption: Table S1  Click here for additional data file
Genes (57): ADAMDEC1, ATXN1, BID, BIRC2, CAMKV, CCDC159, CDC37L1, CNNM1, CSGALNACT2, CWC22, CYP2A13, DCBLD1, DEAF1, FBXW4, GJB2, GPNMB, GPR63, GTF2E1, HTRA4, IFI30, KIF1C, LGI2, LHFPL1, LYN, MFSD1, MUL1, MYO5A, NLRC4, OAZ3, OSTF1, PELI1, PLA1A, PLA2G7, PLSCR1, PPP2R5B, PRP4K, PTEN, RNF149, SETD1B, SLC31A2, SLC4A2, SLC6A8, SMO, SMTN, SPACA4, STIM1, SYNGAP1, TAF1D, TRAFD1, UBD, URB2, USP5, VTI1A, WDTC1, ZNF285, ZNF609, ZNF775

Column: ijbsv14p0833s1.xlsx-invasive-invmodule22
Caption: Table S1  Click here for additional data file
Genes (57): ALS2CL, BCL2L15, BEX1, BOLA2, BOLA2B, CAMKMT, CEP15, CNNM4, EID3, EIF3A, FADS1, FAM3D, HMGCS2, HSD17B11, IMP3, ITGA6, JMY, KCNB1, KIFAP3, KRTCAP3, LIMA1, MECOM, MIMS2, MPHOSPH8, MYLIP, NOP10, ODAD4, OGDHL, PDLIM1, PHF19, PPIC, PTRHD1, RAMP1, RGS2, RGS4, RPL22L1, SFN, SIRAL1, SLC25A27, SLC25A5, SLX1A, SLX1B, SNAP91, STK26, SULT1A1, SULT1A2, SULT1A3, SULT1A4, SUMF1, TMEM37, TST, TTC27, UBTD1, VIPR1, VSTM2L, ZNF155, ZNF79

Column: ijbsv14p0833s1.xlsx-invasive-invmodule23
Caption: Table S1  Click here for additional data file
Genes (44): ADHFE1, ANGPTL3, ATP4A, B3GAT1, CARNS1, CLIC6, COL2A1, CPA2, CTSB, CUX2, DRD5, ESRRG, FAM161A, GCNT4, GPER1, GPR155, GUCA1C, HPN, KCNJ18, KCNK2, KRT38, LIPA, MAGEB4, MATN1, MPP2, PIK3C3, PM20D1, PRG3, RPL27A, SIGLEC11, SLC16A7, SLC22A25, SLFN11, SSX3, SULT2A1, TAS2R7, TBL2, TM7SF2, TRIM50, TRIM73, TRIM74, TSSK4, UBE2QL1, ZNF33A

Column: ijbsv14p0833s1.xlsx-invasive-invmodule24
Caption: Table S1  Click here for additional data file
Genes (37): ABCA9, ANKRD30BL, BMPER, CCDC107, CUZD1, CYP17A1, DOK1, DPPA3, ENAH, GLIPR1L1, GPATCH2, KALRN, KCNMA1, LANCL3, LHCGR, MAGEB6, METAP1D, MTHFD1L, MYOZ2, NADSYN1, OR7E24, QRFPR, RBFOX2, S100B, SAFB, SLC17A6, SLC2A2, ST8SIA1, STPG2, SYCN, TAAR9, TMCO5A, TNKS, TRPC4, TTC23, ZNF470, ZNF560

Column: ijbsv14p0833s1.xlsx-proliferative-promodule1
Caption: Table S1  Click here for additional data file
Genes (705): ABCA6, ABCD2, ABI3, ABLIM1, ACACA, ACP5, ADA, ADA2, ADAMDEC1, ADAMTSL4, ADAP2, ADGRE2, ADIPOQ, ADORA2A, AIM2, AKR1B1, ALOX15B, ANKRD44, ANO7, AOAH, APBB1IP, APOBEC3G, APOC1, APOC2, APOE, APOL1, APOL3, APOL6, ARAP1, ARFGEF3, ARHGAP30, ARHGAP4, ARHGAP45, ARHGAP9, ARHGEF6, ARRB2, ASAH1, ASAH2B, ATG16L2, ATP6V1B2, B2M, BATF, BATF3, BIN2, BTK, BTN3A1, C1QA, C1QB, C1QC, C1orf115, C1orf162, C1orf54, C21orf91, C2CD2L, C3, C3AR1, C5AR1, C6, C9orf72, CALHM6, CALR, CAMK2N1, CAPG, CARD16, CASP1, CASP4, CASS4, CCDC97, CCL18, CCL23, CCL4, CCL5, CCR1, CCR2, CCR5, CCR6, CD101, CD14, CD163, CD180, CD1B, CD1D, CD2, CD226, CD244, CD247, CD28, CD300A, CD300C, CD300LF, CD33, CD37, CD3D, CD3E, CD3G, CD4, CD40, CD48, CD52, CD53, CD68, CD69, CD7, CD72, CD80, CD81, CD83, CD84, CD86, CD8A, CD96, CDCA7L, CDH16, CDS2, CELF2, CENPQ, CEP20, CFAP52, CFLAR, CHI3L1, CHIT1, CIAO2B, CIITA, CLCN4, CLEC10A, CLEC12A, CLEC2B, CLEC2D, CLEC4A, CLEC4D, CLEC7A, CLIC2, CMKLR1, CMTM8, CORO1A, COTL1, CPVL, CR1, CR1L, CRTAM, CSF1R, CSF2RA, CSF2RB, CSK, CST7, CSTPP1, CTBP2, CTLA4, CTSC, CTSD, CTSS, CTSW, CX3CL1, CXCL10, CXCL11, CXCL13, CXCL9, CXCR3, CXCR4, CXCR6, CYB561A3, CYBB, CYLD, CYP7B1, CYRIA, CYTH4, DAZL, DCANP1, DCSTAMP, DDB2, DDR1, DEF6, DEGS1, DENND1C, DEXI, DHCR7, DHX58, DMXL2, DNAJC5B, DNASE2, DOCK10, DOCK8, DOK2, DOK3, DPEP2, DRAM1, DUSP2, DYNC1I1, EBI3, EGFL6, ELMO1, ELOVL6, EML4, ENTPD1, EOMES, EPB41L3, EPB41L4B, ETV7, EVI2A, EVI2B, EVL, EXPH5, FAM78A, FAS, FASLG, FBXL5, FCER1G, FCGR1A, FCGR2B, FCGR2C, FCGR3A, FCGR3B, FCN1, FERMT3, FGD2, FGL2, FGR, FLI1, FLVCR2, FMNL3, FNBP1, FNBP1L, FNIP2, FPR3, FUT3, FYB1, GAB3, GBP1, GBP2, GBP4, GBP5, GFI1, GGH, GGT5, GGTA1, GIMAP1, GIMAP2, GIMAP4, GIMAP5, GIMAP6, GIMAP7, GIMAP8, GLIPR2, GLYR1, GM2A, GMFG, GNAI2, GNGT2, GNLY, GOLGA6L4, GP1BA, GPNMB, GPR171, GPR174, GPR18, GPR34, GPR65, GPSM2, GPSM3, GRAP2, GRHL2, GSTP1, GTF2IRD1, GYPC, GZMA, GZMB, GZMH, GZMM, HAPLN3, HAVCR2, HCK, HCLS1, HCST, HDAC3, HEATR9, HEBP2, HK3, HLA-C, HLA-DMA, HLA-DMB, HLA-DOA, HLA-DPB1, HLA-DQA2, HLA-DRA, HLA-DRB1, HLA-DRB3, HLA-DRB4, HLA-DRB5, HLA-E, HLX, HOXB5, HPS5, HSD11B1, HSD17B8, HSD3B7, HSH2D, HSPA6, HTRA4, HVCN1, HYLS1, ICAM1, ICAM3, ICOS, IDO1, IFFO1, IFI16, IFI30, IFI44L, IFIT2, IFIT3, IFIT5, IFNAR2, IFNG, IFNGR1, IFNGR2, IGFLR1, IGSF6, IL10RA, IL12B, IL12RB1, IL12RB2, IL15RA, IL18RAP, IL21, IL21R, IL2RA, IL2RB, IL2RG, IL32, IL6R, IMMP1L, INPP5D, IPCEF1, IRF1, IRF2, IRS2, ISCU, ISG20, ITGA4, ITGAE, ITGAL, ITGB2, ITGB7, ITK, ITPKB, JADE3, JAK2, JAKMIP1, JAML, KCNAB2, KCTD3, KLHDC7B, KLHL6, KLRB1, KLRC1, KLRC2, KLRC3, KLRC4, KLRD1, KLRF1, KLRK1, KMO, KYNU, LAG3, LAIR1, LAIR2, LAMP3, LAP3, LAPTM5, LCK, LCP1, LCP2, LGMN, LHFPL2, LILRA6, LILRB1, LILRB2, LIMD2, LPXN, LRP4, LRRC25, LRRC49, LRRC8C, LRRK2, LSP1, LST1, LTA, LTA4H, LY6E, LY86, LY96, LYSMD2, MAFB, MAN2B1, MAP4K1, MATK, MCOLN2, MEST, MFNG, MGAT1, MKNK1, MLKL, MMP12, MMP9, MNDA, MPEG1, MPLKIP, MPP1, MRC1, MS4A14, MS4A4A, MS4A6A, MS4A7, MXI1, MYO1F, MYO1G, MYO7A, NAAA, NAIP, NCF1, NCF2, NCF4, NCK1, NCKAP1L, NCOR2, NDST2, NELL2, NFKB2, NINJ1, NKG7, NLRC3, NLRC4, NLRC5, NME8, NMI, NPL, NR1H3, NRROS, NUB1, NUCB1, OAS2, OASL, OGFRL1, OSCAR, P2RX7, P2RY12, P2RY13, P2RY6, P2RY8, PAG1, PARP14, PARVG, PATL2, PCED1B, PCYT2, PDCD1LG2, PDE4B, PDE4DIP, PIK3CD, PIK3CG, PIK3R5, PIK3R6, PILRA, PKD2L1, PKIB, PLA2G2D, PLA2G7, PLAAT4, PLCB2, PLCL1, PLD3, PLEKHO1, PLEKHO2, PLEKHS1, PLIN1, PLXNC1, POPDC2, PPL, PPM1K, PPM1M, PRAM1, PREX1, PRF1, PRKCH, PRKCQ, PRKRA, PRKX, PSAP, PSMB10, PSMB9, PSME1, PSME2, PSTPIP1, PTAFR, PTK2B, PTK6, PTPDC1, PTPN22, PTPN3, PTPN6, PTPN7, PTPRCAP, PTPRF, PVRIG, PYHIN1, RAB24, RAB33A, RAB37, RAB39B, RAC2, RASAL3, RASGEF1B, RASGRP1, RASGRP3, RASSF2, RASSF4, RCSD1, REC8, REEP1, RELT, RGL1, RGL4, RGS1, RGS18, RHBDF2, RHOH, RILPL2, RIPOR2, RNASE6, RNF166, RNF212B, RNF213, RPS27L, RRM2B, RTP4, RUNX3, S100A16, S1PR4, SAMD9L, SAMHD1, SAMSN1, SASH3, SCN8A, SCO2, SECTM1, SELL, SELPLG, SEMA4A, SEMA4D, SEPTIN1, SEPTIN6, SERINC2, SERINC5, SESN2, SFMBT2, SGTB, SH2D1A, SH2D2A, SH2D3C, SH3BP4, SIGLEC1, SIGLEC10, SIGLEC12, SIGLEC7, SIGLEC8, SIGLEC9, SIRPB2, SIRPG, SLA, SLAMF8, SLC15A3, SLC25A28, SLC31A2, SLC39A12, SLC47A1, SLC6A12, SLC6A14, SLC7A7, SLC8A1, SLC9A9, SLCO2B1, SLFN12, SMAP2, SMIM43, SNAI3, SNX10, SOCS1, SOWAHC, SOX9, SP110, SPECC1L, SPI1, SPN, SPOCK2, SRGN, ST3GAL5, ST8SIA1, ST8SIA4, STAC3, STAT1, STAT4, STAT5A, STK10, STOM, STX11, STX3, STXBP1, SUCNR1, SUCO, SUSD3, SYCE2, SYNE1, SYNE3, SYTL3, TANGO2, TAP1, TAP2, TAPBPL, TARP, TASL, TBC1D1, TBC1D10C, TBX21, TBXAS1, TCN2, TDO2, TESPA1, TFEC, THEMIS, THEMIS2, TIFAB, TIGIT, TIPE2, TJP1, TLCD4, TLR1, TLR6, TLR7, TLR8, TM6SF1, TMC8, TMEM138, TMEM140, TMEM181, TMEM255A, TMEM268, TMEM41B, TMEM61, TMEM86A, TNF, TNFAIP8, TNFRSF14, TNFRSF1B, TNFRSF8, TNFRSF9, TNFSF13B, TNFSF14, TNFSF8, TNIP3, TOGARAM2, TPD52L1, TRAF1, TRAF3IP3, TRAF4, TRAFD1, TRANK1, TRAT1, TRD, TREM2, TRIM22, TRIM69, TUFT1, TXLNB, TYMP, TYROBP, U2AF1L4, UBA7, UBASH3A, UBD, UBE2L6, UCP2, UGDH, VAMP5, VPS9D1, VRK2, VSIG4, VSIR, WARS1, WDR7, WDR88, WIPF1, YAP1, ZAP70, ZBP1, ZC3HAV1, ZEB2, ZNF382, ZNF385A, ZNF626, ZNF671, ZNF683, ZNF79, ZNF804A, ZNF831, ZNFX1
